Paper: PMC6961774
Source: Rummagene, which extracts columns of genes from supplementary tables. Genes are given as human symbols even where the study used another organism, and not in the table's order.

Column: ad-11-1-17.nxml--Protein
Caption: performed, followed by mass spectrometry. The analysis identified a list of potential DANCR-interacting proteins (**Table 2**)  Identification of DANCR binding proteins by MSAUF1STT3BARF6DPM1SMAD4LAS1LAKAP8GSTO1ZEB2PCH2
Genes (9): AKAP8 ARF6 DPM1 GSTO1 HNRNPD LAS1L SMAD4 STT3B ZEB2
